Source: Rummagene, which extracts columns of genes from supplementary tables. Genes are given as human symbols even where the study used another organism, and not in the table's order.

Genes (22): CNGA1, CRB1, BBS9, PCDH15, ABCA4, BBS12, CNGB1, CERKL, RDH12, NPHP4, RS1, TYR, FSCN2, MERTK, PDE6A, PRPH2, NR2E3, CDH23, PDE6B, EYS, GPR143, RPE65
Column: Table1.xlsx-Table_S1_Africa-Gene
Caption: Click here for additional data file

Genes (7): RPGR, PAX6, CRB1, BBS12, EYS, USH2A, ABCA4
Column: Table1.xlsx-Table_S2_Asia-Gene
Caption: Click here for additional data file

Genes (12): USH2A, MYO7A, EYS, PDE6A, AIPL1, RPE65, RP1, RS1, RAB28, CRX, CDH23, KLHL7
Column: Table1.xlsx-Table_S3_America-Gene
Caption: Click here for additional data file

Genes (18): PCARE, PRPF31, SNRNP200, PROM1, ABCA4, GUCY2D, BBS10, NR2E3, BEST1, RPGR, USH2A, AIPL1, PDE6B, RHO, IFT172, MERTK, CDHR1, CACNA1F
Column: Table1.xlsx-Table_S4_Europe-Gene
Caption: Click here for additional data file

Genes (42): ABCA4, PAX6, BBS12, RP1, RHO, CRX, MYO7A, SNRNP200, GPR143, PROM1, BBS10, CDHR1, BEST1, RPGR, CDH23, USH2A, MERTK, BBS9, IFT172, PCDH15, NR2E3, RDH12, CNGB1, KLHL7, PDE6B, PRPH2, FSCN2, RAB28, RS1, CRB1, RPE65, CERKL, PCARE, EYS, CNGA1, NPHP4, GUCY2D, AIPL1, PRPF31, TYR, PDE6A, CACNA1F
Column: Table1.xlsx-Table_S5_All_variants-Unnamed_0
Caption: Click here for additional data file

Genes (24): USH2A, PDE6B, PRPF31, RHO, PRPH2, GUCY2D, RS1, RP1, CNGA1, RDH12, NPHP4, CNGB1, IFT172, GPR143, KLHL7, RPGR, ABCA4, PCDH15, BBS12, EYS, AIPL1, PDE6A, RPE65, FSCN2
Column: Table1.xlsx-Table_S6_New_variants-Gene
Caption: Click here for additional data file

Paper: PMC9274138
